Paper: PMC8544095
Source: Rummagene, which extracts columns of genes from supplementary tables. Genes are given as human symbols even where the study used another organism, and not in the table's order.

Column: IJO-69-2461.nxml--Gene_name
Caption: genes, of which 51 were missense and two were InDel variants, as shown in **Table 2**  List of the pathogenic variants without co-segregation with phenotypeRPGRPLK4FANCM*DSTNALCNITGA10ITGA10*TTNKIR2DS4PDGFRAUCP1TNNGRK7SLC45A2NCAM1*KLC3*MYH14LAMB3HPS1SORBS1LAMB4LIPNCOL6A6ZNF223ADGRV1CDH23HK1*ERAP1*MCCC1USP13TMEM63BFCGBPEIF2AK3TIGD4GOLGA6L10PEX5LKRT32DYNC2H1PDZD3OR51E1OR11H2URB1DCDC1ALDH16A1EFHC1KLHL24MAGIXPIEZO1LARP1B*SSTR1
Genes (43): ADGRV1, ALDH16A1, CDH23, COL6A6, DCDC1, DST, DYNC2H1, EFHC1, EIF2AK3, FCGBP, GOLGA6L10, GRK7, HPS1, ITGA10, KIR2DS4, KLHL24, KRT32, LAMB3, LAMB4, LIPN, MAGIX, MCCC1, MYH14, NALCN, NHERF4, OR11H2, OR51E1, PDGFRA, PEX5L, PIEZO1, PLK4, RPGR, SLC45A2, SORBS1, SSTR1, TIGD4, TMEM63B, TNN, TTN, UCP1, URB1, USP13, ZNF223
